Source: Rummagene, which extracts columns of genes from supplementary tables. Genes are given as human symbols even where the study used another organism, and not in the table's order.

Genes (314): AARS1 ACIN1 ACLY ACTB ACTG1 ADAMTS1 ADAR ADGRL1 ADRM1 AKAP1 ALDOA ALYREF ANKRD11 ANKRD17 AP2A1 AP2B1 AP3D1 APLP2 APP ARF1 ARID1A ARIH2 ARPC5L ATN1 ATP13A1 ATP1A1 ATP5F1A ATP5F1B B4GALT2 B4GALT7 BAG6 BAP1 BAZ2A BCORL1 BICRA BRD2 CABIN1 CAPN15 CBS CBX6 CCT4 CCT7 CD276 CDHR5 CDKN2A CDT1 CEBPB CENPB CHD8 CHERP CIAO1 CIC CKAP4 CKB CLTC CNOT1 CREBBP CSE1L CSNK1E CTNNB1 CTU1 CYB5R3 DAP3 DDX20 DGCR2 DHX30 DIAPH1 DNM2 DNMT1 DOT1L DUSP8 DYNC1H1 EEF2 EIF1 EIF3A EIF3B EIF3L EIF4G1 ELAC2 EML4 ENO1 EP300 EPN1 EXOC7 FAM53C FASN FASTKD4 FAT1 FBH1 FBRS FBRSL1 FEM1A FKBP10 FLAD1 FLII FLNA FOXK2 FRMD1 FSCN1 FUS GAPDH GCN1 GEMIN4 GGH GORASP2 GPI GTPBP1 H1-2 H1-4 H2AX H2BC12 H2BC21 H3C13 H3C2 H4C2 H4C3 H4C4 H4C5 HCFC1 HDLBP HMGA1 HSF1 HSPA9 HSPD1 HTT HUWE1 ICMT IGF2BP1 IGF2R ILF3 IMPDH2 INTS1 IP6K1 IPO5 IQSEC1 IRAK1 IRF2BP2 ISYNA1 JMJD4 JTB JUN KDM5C KDM6B KHDRBS1 KHSRP KIF18B KMT2A KMT2C L3MBTL2 LMTK2 LONP1 LRCH4 MAP1S MAP7D1 MAZ MCM2 MCM4 MCM7 MEGF8 MPST MTG1 MTMR4 MTOR MTSS2 MYH9 NBEAL2 NCOA6 NCOR2 NID1 NOC2L NR2F6 NSD2 NSUN2 NUP155 NUP205 NUP98 P4HB PARP1 PCNT PCNX3 PHB2 PHGDH PIGQ PKMYT1 PLK1 POGK POLD1 POLE POLR2A PPM1G PPP2R1A PPRC1 PRKDC PRMT2IP PRPF8 PRR12 PRRC2A PRRC2B PTBP1 PTPRF PTPRU RACK1 RAD54L2 RAF1 RANGAP1 RAVER1 RBMX RELA REXO1 RNF10 RNF187 RNF213 RPL10A RPL11 RPL13 RPL23 RPL35A RPL37 RPL37A RPL4 RPL8 RPLP1 RPLP2 RPP25 RPS16 RPS19 RPS2 RPS4X RPS5 RPS6 RPS8 RPS9 RPSA RREB1 RRP1B SBF1 SCARF2 SEC16A SESN2 SET SETD1A SETD5 SF1 SF3B3 SFPQ SHMT2 SIGMAR1 SLC19A1 SLC1A5 SLC25A1 SLC25A3 SLC25A5 SLC2A11 SLC32A1 SLC3A2 SLC4A2 SLC75A1 SLC7A5 SMARCA4 SMG5 SNRNP70 SON SPEN SPINDOC SPTBN1 SRCAP SRM SRRM2 SRRT SRSF2 SRSF9 STARD7 STIP1 TACC3 TBC1D10B TBKBP1 TCF3 TKT TMEM9 TNRC18 TOMM40 TONSL TPT1 TRAP1 TRAPPC12 TRIM28 TRRAP TSC2 TTC3 TUBB TUBB4B TUBGCP2 TXNDC5 UBA1 UBA2 UBB UBC UBE2O UBR4 UCK1 UPF1 WDR77 WDR82 WIZ WNK1 XBP1 XPO6 YARS1 ZIC2 ZNF317 ZNF335 ZNF503 ZNF598 ZNF703
Column: Table1.XLSX-Sheet1-NSun2_targets
Caption: perspective, here we show that NSun2 localizes to dendrites of neurons in culture (Figure **1**)  miCLIP-generated NSun2 mRNA-target lists, including lists generated following DAVID Bioinformatics analysis, and comparison with post-synaptic proteome, presynaptic proteome, and FMRP targets  Click here for additional data file

Genes (30): AARS1 EEF2 EIF1 EIF3A EIF3B EIF3L EIF4G1 RPL10A RPL11 RPL13 RPL23 RPL35A RPL37 RPL37A RPL4 RPL8 RPLP1 RPLP2 RPS16 RPS19 RPS2 RPS4X RPS5 RPS6 RPS8 RPS9 RPSA UBB UBC YARS1
Column: Table1.XLSX-Sheet1-NSun2_targets_involved_in_translation

Genes (5): EIF3A EIF4G1 MTOR RPS6 TSC2
Column: Table1.XLSX-Sheet1-NSun2_targets_of_the_mTOR_pathway

Genes (1431): AAK1 AARS1 AASDHPPT ABCB8 ABCD1 ABCD3 ABCF3 ABHD16A ABI1 ABI2 ABLIM1 ABLIM2 ABLIM3 ABR ACAA1 ACACA ACAT1 ACBD5 ACKR1 ACLY ACO2 ACOT13 ACOT7 ACOT8 ACP1 ACSL3 ACSL4 ACSL6 ACTB ACTN1 ACTN2 ACTN3 ACTN4 ACTR1A ACTR1B ACTR2 ACTR3 ACYP2 ADAM22 ADAM23 ADD1 ADD2 ADD3 ADGRB1 ADGRL1 ADGRL3 AFDN AFG3L2 AGAP1 AGAP2 AGAP3 AGK AGL AGPAT5 AHCY AHCYL1 AHNAK AHSA1 AIFM3 AIP AK1 AK3 AK5 AKAP12 AKR1A1 AKR1C1 AKR1C2 AKR7A2 ALDH16A1 ALDH1L1 ALDH2 ALDH3A2 ALDH4A1 ALDH5A1 ALDH6A1 ALDH7A1 ALDOA ALDOC AMER2 AMPD2 AMPH ANK1 ANK2 ANK3 ANKFY1 ANKRD24 ANKS1B ANXA1 ANXA11 ANXA2 ANXA5 ANXA6 ANXA7 AP1B1 AP1G1 AP1M1 AP1S1 AP2A1 AP2A2 AP2B1 AP2M1 AP2S1 AP3B1 AP3B2 AP3D1 AP3M2 AP3S1 AP3S2 APC APOD APOE APOL2 APOOL APPL1 APPL2 AQP1 AQP4 ARCN1 ARF1 ARF3 ARF5 ARFGAP2 ARFGEF2 ARHGAP1 ARHGAP21 ARHGAP23 ARHGAP26 ARHGAP35 ARHGDIA ARHGEF2 ARHGEF7 ARPC2 ARPC3 ARPC4 ARRB1 ATAD1 ATAD3A ATAT1 ATIC ATL1 ATL2 ATP12A ATP13A1 ATP1A1 ATP1A2 ATP1A3 ATP1A4 ATP1B1 ATP1B2 ATP2A1 ATP2A2 ATP2B1 ATP2B2 ATP2B3 ATP2B4 ATP4A ATP5F1A ATP5F1B ATP5F1C ATP5F1D ATP5ME ATP5MF ATP5MG ATP5MK ATP5PB ATP5PD ATP5PO ATP6V0A1 ATP6V0D1 ATP6V1A ATP6V1B2 ATP6V1C1 ATP6V1D ATP6V1E1 ATP6V1E2 ATP6V1G1 ATP6V1G2 ATP6V1H ATP8A1 ATP8A2 ATXN10 AUH B3GAT3 BAG3 BAG5 BAG6 BAIAP2 BASP1 BCAN BCAS1 BCKDK BCR BEGAIN BIN1 BLVRB BRSK1 BSG BSN BTBD17 C1QBP C1QC C1orf198 C2CD4C C2CD5 C2orf72 C3 CA1 CA2 CA4 CACNA2D1 CACNA2D2 CACNB1 CACNB3 CACNB4 CACYBP CAD CADPS CALCOCO1 CALM2 CALM3 CAMK2A CAMK2B CAMK2D CAMK2G CAMKK1 CAMKK2 CAMKV CAMSAP3 CAND1 CAND2 CAP1 CAP2 CAPG CAPN1 CAPN5 CAPZA1 CAPZA2 CAPZB CASK CASKIN1 CBR1 CBR3 CC2D1A CCDC124 CCDC127 CCDC22 CCDC93 CCNY CCT2 CCT3 CCT4 CCT5 CCT6A CCT6B CCT7 CCT8 CD59 CD9 CDC42 CDC42BPA CDC42BPB CDC42EP4 CDH10 CDH13 CDH2 CDH4 CDK18 CDK5 CDK5RAP3 CDKL5 CEND1 CEP170B CFL1 CFL2 CHCHD3 CHCHD6 CHL1 CHMP1A CHMP4B CISD1 CIT CKAP4 CKAP5 CKB CKMT1B CLASP1 CLASP2 CLIP2 CLIP3 CLTA CLTB CLTC CLU CMC1 CMPK1 CNDP2 CNP CNTN1 CNTN2 CNTNAP1 CNTNAP2 COASY COG3 COPA COPG1 COQ10B CORO1A CORO1B CORO1C CORO2A CORO2B COX4I1 COX5A COX5B COX6B1 COX6C COX7A2L COXFA4 CPNE5 CPNE6 CPT1A CRACDL CRAT CRIP2 CRKL CRMP1 CRTAC1 CRYAB CRYM CRYZ CS CSE1L CSNK1D CSNK1E CSNK2A1 CSNK2A2 CSRP1 CST3 CTBP1 CTNNA1 CTNNA2 CTNNB1 CTNND1 CTNND2 CYB5R1 CYBRD1 CYCS CYFIP1 CYFIP2 CYLD CYRIA CYRIB CYTH2 CYTH3 DAAM1 DAAM2 DAB2IP DAD1 DARS1 DBN1 DBNL DBT DCAKD DCLK1 DCLK2 DCTN1 DCTN2 DCTN3 DCTN4 DCX DDAH1 DDOST DDRGK1 DDX1 DDX17 DDX3X DDX6 DECR1 DECR2 DES DGKB DGLUCY DHX30 DIP2B DIRAS2 DLAT DLD DLG1 DLG2 DLG3 DLG4 DLGAP1 DLGAP2 DLGAP3 DLGAP4 DLST DMTN DMWD DMXL2 DNAJA1 DNAJA2 DNAJA3 DNAJB1 DNAJB2 DNAJB4 DNAJB6 DNAJC11 DNAJC13 DNAJC19 DNAJC6 DNM1 DNM1L DNM2 DNM3 DOCK1 DOCK10 DOCK2 DOCK3 DOCK4 DOCK5 DOCK9 DPM1 DPP6 DPYSL2 DPYSL3 DPYSL4 DSP DST DSTN DTNA DUSP3 DYNC1H1 DYNC1I1 DYNC1I2 DYNC1LI1 DYNC1LI2 DYNLL1 DYNLL2 DYNLRB1 DYNLRB2 ECI2 EDARADD EEA1 EEF1A1 EEF1A2 EEF1D EEF1G EEF2 EFHD2 EFR3A EFR3B EHD1 EHD3 EHD4 EIF2AK2 EIF2S1 EIF3C EIF4A2 EIF4G1 ELFN2 ELMO2 EMC1 EMC2 EMC4 ENO1 ENO2 ENO3 ENPP6 EPB41 EPB41L1 EPB41L2 EPB41L3 EPB42 EPHA4 EPPK1 EPRS1 EPS15L1 EPX ERBIN ERC1 ERC2 ERLIN1 ERLIN2 ESYT1 ESYT2 ETFB EVL EXOC1 EXOC2 EXOC3 EXOC4 EXOC5 EXOC6 EXOC6B EXOC7 EXOC8 EZR FAAH FABP3 FABP7 FAM107A FAM171A1 FAM241B FAM81A FARP1 FARSA FARSB FASN FBXO2 FBXO41 FDPS FGB FGF2 FGG FH FIS1 FKBP15 FKBP1B FKBP4 FKBP8 FLII FLNA FLOT1 FLOT2 FMN2 FMNL1 FMNL2 FMNL3 FN3K FRYL FSCN1 FSD1 FTH1 FXR2 FYN G6PD GABARAPL2 GABBR1 GABBR2 GABRA1 GABRA4 GAK GAP43 GAPDH GAPVD1 GAS7 GDAP1 GDAP1L1 GDI1 GDI2 GFAP GGA3 GIPC1 GIT1 GJA1 GK GLG1 GLIPR2 GLOD4 GLS GLUD1 GLUL GNA11 GNA13 GNA14 GNAI1 GNAI2 GNAI3 GNAO1 GNAQ GNAS GNAZ GNB1 GNB2 GNB4 GNB5 GNG12 GNG2 GNG3 GNG7 GNL1 GNPAT GOLGA7B GOLGB1 GOT1 GOT2 GPC1 GPD2 GPHN GPI GPR158 GPRC5B GPRIN1 GPSM1 GPX1 GPX4 GRHPR GRIA1 GRIA2 GRIA3 GRIA4 GRIN1 GRIN2A GRIN2B GRIN2D GRK2 GRM2 GRM5 GSK3B GSN GSTK1 GSTM2 GSTM3 GSTO1 GSTP1 GUK1 HACD3 HADH HADHA HADHB HAPLN1 HAPLN2 HARS2 HCK HDLBP HECW1 HECW2 HGS HIBCH HIGD1A HIP1 HIP1R HK1 HMOX2 HNRNPA1 HNRNPK HNRNPM HOMER1 HOMER2 HOOK3 HPCA HSD17B12 HSD17B4 HSDL1 HSDL2 HSP90AA1 HSP90AB1 HSP90B1 HSPA12A HSPA1A HSPA1B HSPA1L HSPA2 HSPA4 HSPA4L HSPA5 HSPA6 HSPA8 HSPA9 HSPB1 HSPB8 HSPD1 HSPH1 HTT IARS1 ICAM5 IDH2 IDH3A IGSF21 IGSF8 IMMT IMPA1 INA INF2 IPO5 IPO7 IQGAP1 IQSEC1 IQSEC2 IQSEC3 IRGQ ITSN1 ITSN2 JUP KALRN KANK2 KARS1 KBTBD11 KCNAB2 KCNQ2 KCTD12 KCTD16 KCTD8 KGD4 KIAA0408 KIAA0513 KIAA1217 KIAA1549 KIAA1549L KIF1A KIF20B KIF21A KIF2A KIF2B KIF2C KIF3A KIF5A KIF5B KIF5C KLC1 KLC2 KPNA1 KPNB1 KRAS KTN1 L1CAM LAMTOR1 LANCL1 LANCL2 LAP3 LASP1 LCP1 LDHA LDHB LETM1 LGALS8 LGI1 LIMA1 LIMCH1 LIN7A LIN7B LIN7C LINGO1 LIPE LLGL1 LMNB2 LMO7 LMTK2 LMTK3 LONP1 LRP1 LRPPRC LRRC40 LRRC47 LRRC57 LRRC59 LRRC7 LRRC73 LRRC8A LRSAM1 LSAMP LY6H LYN LYNX1 MACF1 MACROD1 MADD MAG MAGI2 MAOA MAOB MAP1A MAP1B MAP1LC3A MAP2 MAP2K1 MAP2K2 MAP4 MAP6 MAP6D1 MAP7D1 MAPK1 MAPK3 MAPK8IP3 MAPRE1 MAPRE2 MAPRE3 MAPT MARCKSL1 MARK1 MARK2 MBP MCCC2 MDH1 MDH2 MFF MFN2 MINK1 MOG MPO MPP1 MPP2 MPP7 MPRIP MRAS MSN MT-CO2 MTARC2 MTCH1 MTCH2 MTDH MTHFD1 MTHFD1L MTX1 MVP MYCBP2 MYH10 MYH11 MYH14 MYH9 MYL6 MYL6B MYO18A MYO1B MYO1C MYO1D MYO1E MYO1F MYO5A MYO6 NAP1L4 NAPA NAPB NAPG NCALD NCAM1 NCAM2 NCAN NCDN NCKAP1 NCKAP1L NCKIPSD NDRG1 NDRG2 NDUFA10 NDUFA12 NDUFA13 NDUFA2 NDUFA5 NDUFA7 NDUFA9 NDUFB10 NDUFB4 NDUFB6 NDUFB7 NDUFB8 NDUFB9 NDUFS1 NDUFS2 NDUFS3 NDUFS6 NDUFS7 NDUFV1 NDUFV2 NEBL NEFH NEFL NEFM NEGR1 NEO1 NFASC NHERF2 NINJ2 NIPSNAP1 NIPSNAP2 NLGN2 NME1 NME3 NNT NOMO1 NPEPPS NPM1 NPTN NPTX1 NRAS NRCAM NRN1 NRXN1 NRXN3 NSF NSFL1C NT5C1B NT5E NUDCD2 NUMBL OGDH OGDHL OGT OLA1 OLFM1 OMG OPA1 OPCML OXCT1 OXR1 PABPC1 PABPC4 PACS1 PACSIN1 PACSIN2 PADI2 PAICS PAK1 PALM PALM2AKAP2 PARK7 PARP1 PBXIP1 PC PCBP1 PCBP2 PCCA PCDH1 PCLO PCMT1 PDCD6IP PDE1A PDE2A PDE8A PDHA1 PDHB PDHX PDIA3 PDIA6 PDK3 PDPK1 PDXK PDXP PEA15 PEBP1 PEX11B PFKL PFKM PFKP PFN1 PGAM1 PGAM5 PGD PGK1 PGM2L1 PHACTR1 PHB1 PHB2 PHGDH PHLDB1 PHYHIP PI4KA PIN1 PIP4K2A PIP4K2B PIP5K1C PITPNA PKM PKN1 PKP4 PLCB1 PLCB4 PLCD1 PLCD3 PLCG1 PLD3 PLEC PLEKHA1 PLEKHA5 PLEKHA6 PLGRKT PLLP PLP1 PLPBP PLPP3 PLXNA1 PLXNA2 PLXNA3 PLXNA4 PMVK PNKD PNPLA6 POR PPFIA1 PPFIA2 PPFIA3 PPFIA4 PPIA PPIB PPID PPIL1 PPP1CA PPP1CB PPP1CC PPP1R12A PPP1R21 PPP1R7 PPP1R9A PPP1R9B PPP2R1A PPP2R5D PPP3CA PPP3CB PRAF2 PRDX1 PRDX2 PRDX5 PRDX6 PREX1 PRKACB PRKAR1A PRKAR2A PRKAR2B PRKCA PRKCB PRKCE PRKCG PRKDC PRKRA PRMT5 PRODH PRPH PRPS1 PRR7 PRRT1 PSD PSD3 PSMB6 PSMC1 PSMD11 PSMD14 PSMD2 PTK2 PTK2B PTPN11 PTPN23 PTPRD PTPRF PTPRS PTPRZ1 PURA PURB PYCR3 PYGB PYGM QDPR RAB10 RAB11B RAB11FIP5 RAB13 RAB14 RAB15 RAB18 RAB1A RAB1B RAB21 RAB35 RAB3A RAB3C RAB3GAP1 RAB3GAP2 RAB4B RAB5A RAB5B RAB5C RAB6A RAB6B RAB7A RAB8B RAC1 RALA RALGAPA1 RANGAP1 RAP1A RAP1GAP RAP1GDS1 RAP2C RAPGEF2 RAPGEF4 RAPH1 RARS1 RASAL1 RASAL2 RASGRF2 RBX1 RDX REEP5 RELCH REPS2 RFTN1 RGS7 RHOA RHOB RHOG RHOT1 RHOT2 RIC8A RIMBP2 RIMS1 RIN1 RMDN3 ROCK1 ROCK2 ROGDI RPH3A RPL10A RPL12 RPL13 RPL13A RPL14 RPL18A RPL23A RPL24 RPL3 RPL30 RPL35 RPL36 RPL38 RPL4 RPL6 RPL7 RPL7A RPL8 RPL9 RPLP0 RPN1 RPN2 RPS11 RPS13 RPS14 RPS15A RPS16 RPS17 RPS18 RPS19 RPS25 RPS27 RPS3 RPS3A RPS5 RPS8 RRBP1 RTCB RTN1 RTN3 RTN4 RTN4RL2 RUFY3 RYR2 SACM1L SACS SAMM50 SAR1A SBF1 SBF2 SCAI SCCPDH SCD5 SCFD1 SCIN SCRIB SCRN1 SDCBP SEC13 SEC14L2 SEC22B SEC23A SEC24C SEC31A SEPTIN10 SEPTIN11 SEPTIN3 SEPTIN4 SEPTIN5 SEPTIN6 SEPTIN7 SEPTIN8 SEPTIN9 SESTD1 SFN SFXN1 SFXN3 SFXN5 SGCD SGIP1 SGSM1 SH3GL1 SH3GL2 SH3GL3 SH3GLB2 SH3PXD2A SHANK1 SHANK2 SHANK3 SHMT2 SHTN1 SIPA1L1 SIRPA SIRT2 SKIC2 SKIC3 SLC12A2 SLC12A5 SLC17A7 SLC1A2 SLC1A3 SLC25A1 SLC25A11 SLC25A12 SLC25A13 SLC25A18 SLC25A22 SLC25A3 SLC25A31 SLC25A4 SLC25A46 SLC25A5 SLC25A6 SLC27A1 SLC27A4 SLC2A1 SLC3A2 SLC4A1 SLC4A4 SLC8A2 SLIRP SLK SNAP25 SNAP91 SND1 SNPH SNTA1 SNTB1 SNTB2 SNX1 SNX12 SNX2 SNX27 SNX3 SNX4 SNX5 SNX6 SNX9 SORBS1 SORBS2 SPECC1 SPIRE1 SPTAN1 SPTB SPTBN1 SPTBN2 SPTBN4 SRC SRGAP3 SRI SRPK2 SRPRA SRPRB SSBP1 STAT1 STIP1 STK32C STK38L STK39 STOM STOML2 STRAP STRN4 STUB1 STUM STX12 STX1A STX1B STX4 STX7 STXBP1 STXBP3 STXBP5 SUCLA2 SUCLG1 SV2A SYN1 SYN2 SYN3 SYNCRIP SYNE1 SYNGAP1 SYNGR3 SYNJ1 SYNM SYNPO SYP SYT1 SYT5 SYT7 TACC1 TAGLN2 TAGLN3 TALDO1 TAOK1 TAOK2 TARS3 TBC1D17 TBC1D24 TBCB TBCD TBK1 TCP1 TCP11L1 TFAM THEM6 TIMM50 TJP1 TJP2 TKT TLN1 TLN2 TMEM126A TMEM245 TMEM256 TMOD1 TMOD2 TNC TNPO1 TNR TOLLIP TOM1L2 TOMM20 TOMM34 TOMM40L TOMM70 TPI1 TPM1 TPM3 TPM4 TPP1 TPPP TRAP1 TRAPPC3 TRAPPC9 TRIM2 TRIM3 TRIO TSC2 TSC22D4 TSG101 TTC7B TUBA1A TUBA1B TUBA4A TUBB2A TUBB2B TUBB3 TUBB4B TUFM TWF1 TXNL1 UBA1 UBC UBE2M UBE2N UBE2V2 UBE3C UBE4A UBL4A UBR4 UBXN6 UCHL1 UFL1 UGP2 UNC13A UPF1 UQCRB UQCRC1 UQCRC2 UQCRFS1 USO1 USP14 USP15 USP5 USP9X VAC14 VAMP2 VAMP3 VAPA VAPB VARS1 VAT1 VCAN VCL VCP VCPIP1 VDAC1 VDAC2 VDAC3 VGF VIM VPS11 VPS16 VPS18 VPS29 VPS33A VPS35 VPS39 VPS45 VPS4A VPS52 VPS53 VPS8 VSNL1 VTA1 WASF1 WASF2 WASF3 WASHC4 WASHC5 WASL WDR1 WDR37 WDR47 WDR48 WDR7 WDR91 WFS1 WIPF2 WNK1 XPO1 XPO7 YARS1 YES1 YWHAB YWHAE YWHAG YWHAH YWHAQ YWHAZ
Column: Table1.XLSX-Sheet1-Post-synaptic_proteome

Genes (78): AARS1 ACLY ACTB ADGRL1 ALDOA AP2A1 AP2B1 AP3D1 ARF1 ATP13A1 ATP1A1 ATP5F1A ATP5F1B BAG6 CCT4 CCT7 CKAP4 CKB CLTC CSE1L CSNK1E CTNNB1 DHX30 DNM2 DYNC1H1 EEF2 EIF4G1 ENO1 EXOC7 FASN FLII FLNA FSCN1 GAPDH GPI HDLBP HSPA9 HSPD1 HTT IPO5 IQSEC1 LMTK2 LONP1 MAP7D1 MYH9 PARP1 PHB2 PHGDH PPP2R1A PRKDC PTPRF RANGAP1 RPL10A RPL13 RPL4 RPL8 RPS16 RPS19 RPS5 RPS8 SBF1 SHMT2 SLC25A1 SLC25A3 SLC25A5 SLC3A2 SPTBN1 STIP1 TKT TRAP1 TSC2 TUBB4B UBA1 UBC UBR4 UPF1 WNK1 YARS1
Column: Table1.XLSX-Sheet1-NSun2_and_Post-synaptic_proteome_common

Genes (827): AAK1 ABCA2 ABCA3 ABCG1 ABR ACLY ACO2 ACTB ADAP1 ADARB1 ADCY1 ADCY5 ADD1 ADGRB1 ADGRB2 ADGRL1 ADGRL3 ADNP AFF3 AFF4 AGAP1 AGAP2 AGAP3 AGO1 AGO2 AGPAT3 AGRN AGTPBP1 AHDC1 AKAP6 AKAP9 AKT3 ALDOA ALDOC ALS2 AMPH ANAPC1 ANK1 ANK2 ANK3 ANKRD11 ANKRD17 ANKRD52 AP1B1 AP2A1 AP2A2 AP2B1 AP3D1 APBA1 APBB1 APC APC2 APLP1 APOE APP ARAP2 AREL1 ARF3 ARFGEF1 ARFGEF3 ARHGAP20 ARHGAP21 ARHGAP23 ARHGAP32 ARHGAP33 ARHGAP35 ARHGAP44 ARHGEF11 ARHGEF12 ARHGEF17 ARHGEF2 ARHGEF4 ARHGEF7 ARID1A ARID1B ARID2 ARNT2 ARPP21 ARRB1 ARVCF ASH1L ASIC2 ASPNAT ATF7IP ATG2A ATG2B ATG9A ATMIN ATN1 ATP13A2 ATP1A1 ATP1A2 ATP1A3 ATP1B1 ATP2A2 ATP2B2 ATP2B4 ATP5F1A ATP5F1B ATP6V0A1 ATP6V0D1 ATP6V1B2 ATP9A ATXN1 AUTS2 B3GAT1 BAG6 BAP1 BAZ2A BCAN BCL9L BCR BIRC6 BLTP1 BLTP2 BLTP3B BMPR2 BPTF BRD4 BRINP2 BRSK1 BRSK2 BSN C2CD2L CABIN1 CACNA1A CACNA1B CACNA1E CACNA1G CACNA1I CACNB1 CACNB3 CADPS CALM1 CALM3 CAMK2A CAMK2B CAMK2N1 CAMKK2 CAMSAP1 CAMSAP2 CAMTA1 CAMTA2 CAND1 CASKIN1 CBX6 CCSER2 CDC42BPA CDC42BPB CDK16 CDK17 CDK5R1 CDK5R2 CDKL5 CELF5 CELSR2 CELSR3 CEP170B CHD3 CHD4 CHD5 CHD6 CHD8 CHN1 CHN2 CHST2 CIC CIT CKAP5 CKB CLASP1 CLASP2 CLCN3 CLEC16A CLIP3 CLSTN1 CLTC CNP COBL COPG1 CPE CPLX1 CPLX2 CPT1C CREBBP CRMP1 CRTC1 CTBP1 CTNNB1 CTNND2 CUL9 CUX1 CUX2 CYFIP2 DAB2IP DAGLA DAPK1 DCAF6 DCLK1 DCTN1 DDN DDX24 DENND5A DGCR2 DGKZ DHX30 DICER1 DIDO1 DIP2A DIP2B DIP2C DIRAS2 DISP2 DLC1 DLG2 DLG4 DLG5 DLGAP1 DLGAP2 DLGAP3 DLGAP4 DMTN DMWD DMXL2 DNAJC6 DNM1 DOCK3 DOCK4 DOCK9 DOP1A DOP1B DOT1L DPP8 DPYSL2 DSCAM DSCAML1 DST DTNA DTX1 DUSP8 DYNC1H1 EEF1A2 EEF2 EGR1 EHMT1 EHMT2 EIF4G1 EIF4G2 EIF4G3 ELFN2 ELMO2 EMC1 EML2 ENC1 EP300 EP400 EPB41L1 EPHA4 EPN1 EXTL3 FAM120A FAM171B FAM91A1 FASN FAT1 FAT2 FAT3 FAT4 FBXL16 FBXL19 FBXO41 FCHO1 FHIP1B FKBP8 FOXK2 FOXO3 FRMPD4 FRY FSCN1 FYN GABBR1 GABBR2 GARNL3 GAS7 GBF1 GCN1 GIT1 GLUL GNAL GNAO1 GNAS GNAZ GNB1 GPAM GPM6A GPR158 GPR162 GPRIN1 GRAMD1B GRIK3 GRIK5 GRIN1 GRIN2A GRIN2B GRK2 GRM4 GRM5 GSK3B GTF3C1 GTF3C2 HCFC1 HCN2 HDAC4 HDAC5 HDLBP HEATR5B HERC1 HERC2 HIPK1 HIPK2 HIPK3 HIVEP1 HIVEP2 HIVEP3 HK1 HMGXB3 HNRNPUL1 HSP90AB1 HTT HUWE1 ICE1 IDS IGSF9B INPP4A INTS1 IPO13 IPO4 IPO5 IQSEC2 IQSEC3 IRS2 ITPR1 ITSN1 JAK1 JPH3 JPH4 KALRN KAT6A KCNA2 KCNB1 KCNC3 KCND2 KCNH1 KCNH3 KCNH7 KCNMA1 KCNQ2 KCNQ3 KCNT1 KDM4B KDM5C KDM6B KIF1A KIF1B KIF21A KIF21B KIF3C KIF5A KIF5C KIFC2 KLC1 KLHL22 KMT2A KMT2C KMT2E KNDC1 LARGE1 LARS2 LHFPL4 LINGO1 LLGL1 LMTK1 LMTK2 LMTK3 LPIN2 LRP1 LRP3 LRP8 LRRC41 LRRC4B LRRC7 LRRC8B LRRN2 LYNX1 LZTS3 MACF1 MADD MAGED1 MAGI2 MAN2A2 MAP1A MAP1B MAP2 MAP3K12 MAP4 MAP4K4 MAP7D1 MAPK1 MAPK4 MAPK8IP1 MAPK8IP3 MAPKBP1 MARF1 MAST1 MAST2 MAST4 MAZ MBD5 MBP MED13 MED13L MED14 MED16 MEF2D MFHAS1 MGAT5B MIB1 MICAL2 MINK1 MMP24 MON2 MPRIP MRTFB MTCL1 MTMR4 MTOR MTSS2 MYCBP2 MYH10 MYO10 MYO16 MYO18A MYO5A MYT1L NACAD NAV1 NAV2 NAV3 NBEA NCAM1 NCAN NCDN NCKAP1 NCOA1 NCOA2 NCOA6 NCOR1 NCOR2 NCS1 NDRG2 NDRG4 NDST1 NEDD4 NEURL1 NEURL4 NF1 NFIC NFIX NGEF NHSL1 NISCH NLGN2 NLGN3 NOMO1 NPAS2 NPTXR NR2F1 NRGN NRIP1 NRXN1 NRXN2 NRXN3 NSD1 NSF NSMF NTRK2 NTRK3 NUP98 NWD1 OGDH OLFM1 OXR1 PACS1 PACS2 PAK6 PCDH1 PCDH10 PCDH7 PCDH9 PCDHA4 PCDHAC2 PCDHGA12 PCDHGC3 PCLO PCNX1 PCNX2 PCNX3 PDE2A PDE4B PDE4DIP PDE8B PDS5B PDZD2 PDZD8 PEG3 PER1 PFKM PGM2L1 PHACTR1 PHF12 PHF20 PHLDB1 PHYHIP PI4KA PIGQ PIKFYVE PINK1 PIP5K1C PITPNM1 PITPNM2 PJA2 PKD1 PKP4 PLCB1 PLCH2 PLD3 PLEC PLP1 PLPPR4 PLXNA1 PLXNA2 PLXNA4 PLXNB1 PLXND1 POLR2A PPARGC1A PPFIA3 PPM1E PPP1R37 PPP1R9B PPP2R1A PPP2R2C PPP2R5B PPP3CA PPP6R1 PPP6R2 PREX1 PREX2 PRICKLE2 PRKACB PRKCB PRKCE PRKCG PRPF8 PRR12 PRRC2A PRRC2B PRRC2C PSAP PSD PTCH1 PTEN PTK2 PTK2B PTPN11 PTPN5 PTPRD PTPRF PTPRG PTPRJ PTPRN2 PTPRS PTPRT PUM1 PUM2 QKI R3HDM1 R3HDM2 RALGAPA1 RALGAPB RALGDS RAP1GAP RAP1GAP2 RAPGEF1 RAPGEF2 RAPGEF4 RAPGEFL1 RASGRF1 RASGRP1 RC3H1 RC3H2 RELN RERE REV3L RGS7BP RHOB RHOBTB2 RIMBP2 RIPOR1 RPH3A RPRD2 RPTOR RTN1 RTN3 RTN4 RTN4R RUBCN RUSC1 RUSC2 RYR2 SALL2 SAMD4B SAP130 SASH1 SBF1 SCAF1 SCAP SCD5 SCN2A SCN8A SEC14L1 SEC16A SEC23A SECISBP2L SEPTIN3 SEPTIN5 SETD5 SETX SEZ6L2 SGIP1 SGSM2 SH3BP4 SHANK1 SHANK2 SHANK3 SIPA1L1 SIPA1L2 SIPA1L3 SKI SLC12A5 SLC12A6 SLC17A7 SLC1A2 SLC22A17 SLC24A2 SLC25A23 SLC4A3 SLC4A4 SLC4A8 SLC6A1 SLC6A17 SLC8A1 SLC8A2 SLITRK5 SMARCA2 SMARCA4 SMARCC2 SMG1 SMPD3 SNAP25 SNAP91 SNPH SOBP SON SORBS2 SORL1 SORT1 SPAG9 SPARCL1 SPEG SPEN SPHKAP SPIRE1 SPRED1 SPRN SPTAN1 SPTB SPTBN1 SPTBN2 SRCIN1 SREBF2 SRGAP3 SRRM2 STK25 STOX2 STRN4 STXBP1 STXBP5 SUPT6H SV2A SV2B SYMPK SYN1 SYNE1 SYNGAP1 SYNGR1 SYNJ1 SYNPO SYT1 SYT7 TANC2 TAOK1 TAOK2 TBC1D9 TBC1D9B TCAF1 TCF20 TCF25 TCF4 TEF TENM2 TENM4 THRA TIAM1 TLE3 TLN2 TMEM132A TMEM151A TMEM151B TMEM63B TMEM8B TMOD2 TNIK TNK2 TNKS TNPO2 TNRC18 TNRC6B TNS3 TOGARAM1 TPPP TRAK1 TRAK2 TRAPPC10 TRIL TRIM2 TRIM3 TRIM32 TRIM37 TRIM9 TRIO TRIP12 TRO TRPC4AP TRPM3 TRRAP TSC2 TSC22D1 TSHZ1 TSPAN7 TSPOAP1 TSPYL4 TTBK1 TTBK2 TTC3 TTC7B TTLL7 TTYH1 TTYH3 TUBB3 TULP4 UBA1 UBAP2L UBE2O UBE3B UBE3C UBQLN1 UBQLN2 UBR3 UBR5 ULK1 ULK2 UNC13A UNC13C UNC5A UQCRC1 USF3 USP22 USP32 USP34 USP5 USP9X VAMP2 VPS13D VPS41 WASF1 WDFY3 WDR13 WDR6 WNK1 WNK2 WWC1 XPO6 XPO7 YWHAG ZBTB18 ZC3H4 ZC3H7B ZCCHC14 ZEB2 ZER1 ZFHX2 ZFR ZFYVE1 ZHX3 ZMIZ1 ZMIZ2 ZNF106 ZNF365 ZNF462 ZNF521 ZNF536 ZNF704 ZNF827 ZNFX1 ZSWIM8 ZYG11B
Column: Table1.XLSX-Sheet1-FMRP_targets

Genes (83): ACLY ACTB ADGRL1 ALDOA ANKRD11 ANKRD17 AP2A1 AP2B1 AP3D1 APP ARID1A ATN1 ATP1A1 ATP5F1A ATP5F1B BAG6 BAP1 BAZ2A CABIN1 CBX6 CHD8 CIC CKB CLTC CREBBP CTNNB1 DGCR2 DHX30 DOT1L DUSP8 DYNC1H1 EEF2 EIF4G1 EP300 EPN1 FASN FAT1 FOXK2 FSCN1 GCN1 HCFC1 HDLBP HTT HUWE1 INTS1 IPO5 KDM5C KDM6B KMT2A KMT2C LMTK2 MAP7D1 MAZ MTMR4 MTOR MTSS2 NCOA6 NCOR2 NUP98 PCNX3 PIGQ POLR2A PPP2R1A PRPF8 PRR12 PRRC2A PTPRF SBF1 SEC16A SETD5 SMARCA4 SON SPEN SPTBN1 SRRM2 TNRC18 TRRAP TSC2 TTC3 UBA1 UBE2O WNK1 XPO6
Column: Table1.XLSX-Sheet1-NSun2_FMRP_common_targets

Genes (9): ACTB ALDOA AP2A1 AP2B1 ARF1 PHB2 STIP1 TKT TRAP1
Column: Table1.XLSX-Sheet1-NSun2_and_presynaptic_proteome_common

Paper: PMC4628113
